Paper: PMC10931563
Source: Rummagene, which extracts columns of genes from supplementary tables. Genes are given as human symbols even where the study used another organism, and not in the table's order.

Column: ijms-25-03062.nxml-Table_1-Gene
Genes (42): ACAA2 ACADM ACO2 ACOT1 ACOT13 ACSL4 AK3 ATP6V1C1 CASP7 CAT CISD2 CLPTM1L COPS3 CYP51A1 DCD GFM1 GON7 H3C1 HEXB IDH2 IDI1 KRT86 LSM8 MTX2 NAE1 NIPSNAP2 NIT2 NNT NPC2 PFKM PMPCB PON2 PPT1 QPRT SCD SDHA SDHB SLC25A1 SOX5 SUCLA2 TSN URM1
